Paper: PMC5691739
Source: Rummagene, which extracts columns of genes from supplementary tables. Genes are given as human symbols even where the study used another organism, and not in the table's order.

Column: nutrients-09-01123.nxml--Genes
Caption: (Thermo Scientific, Waltham, MA, USA). The primer sequence of each gene is shown in **Table 1**  Primers used for Quantitative Reverse Transcription Polymerase Chain Reaction (RT-qPCR)SREBP-2HMG-CoARLDLRSR-B1ABCA1ABCG1CYP7A1TNF-αIL-6GAPDH
Genes (7): GAPDH, ABCA1, IL6, LDLR, CYP7A1, SREBF2, ABCG1
